Paper: PMC9563254
Gene lists read by software from the paper's tables and supplementary files (Rummagene). Names were converted to human gene symbols, whatever the organism studied; row order is not kept.

Column: cancers-14-04736.nxml--PAK
Caption: most of which are malignant and are often associated with a poor patient prognosis (**Table 2**)  PAK profile in human cancersPAK1Lung cancerGastric cancerProstate cancerColon cancerPancreatic cancerPAK2PAK3PAK4PAK5PAK6
Genes (6): PAK1, PAK5, PAK4, PAK2, PAK6, PAK3
